Paper: PMC6188486
Gene lists read by software from the paper's tables and supplementary files (Rummagene). Names were converted to human gene symbols, whatever the organism studied; row order is not kept.

Column: aging-10-101541-s002.docx-0-Gene_name
Genes (138): TMEM62, GPBP1L1, HELQ, GALNT7, CWF19L1, TEK, TUBGCP4, RNF138, ZC3H7A, NCKAP1L, SEC23IP, MIS18BP1, ROCK1, CEP128, ORC4, KIF11, TEX14, SPATS2, DNAJC21, XPO1, USP54, ZNF280D, ANO4, NCOR1, ITGA4, KCNT2, CDC27, IL1R1, TRIP11, GNPTAB, AFF3, CCDC15, TNXB, ACAP2, KMT2E, SQLE, HDAC2, RNPEP, ATP1A2, STX17, ATP8A1, ATF7IP2, RB1CC1, SEC24A, SCAF8, IL13RA1, ASPM, PDLIM7, ABCA1, SETBP1, MTPN, RRM2B, ELF1, KIF2A, MYCBP2, TRPC1, MEMO1, THBS1, MED23, B4GALT6, ATP6V0A1, DCUN1D4, PHF3, FOXN3, RP2, PNISR, HNMT, CNOT4, CHD1, ARHGAP12, ARPP21, TOX, GMPS, COL3A1, EPS8, PSPC1, NCOA1, PRKCH, QTMAN, ST3GAL6, DPP4, SLK, ARMH3, GRB14, ALDH1A1, SLC30A9, DDX11, BICRAL, KDM3B, VAV3, SSX2IP, CENPC, FBXO5, FN1, SLAIN1, PPM1B, MGAT4A, EHBP1, MIER1, COL1A2, GLCCI1, SNX14, WASL, CDS2, CCDC43, HOMER1, ATAD2B, VPS13B, PARP8, STAU2, DYNC2H1, HBS1L, MMP12, GUF1, DYM, DENND5A, EIF2AK4, ATP11B, ATRX, DNAI4, OGDH, PPP1R12A, HAUS2, TAOK1, SATB1, RAD50, DENND1B, FERRY3, IRAG2, TADA2A, PRIMPOL, HK2, TMEM156, PRKCQ, GLRB, TOR1AIP2, LAMA3, NADK2
